Paper: PMC12897003
Gene lists read by software from the paper's tables and supplementary files (Rummagene). Names were converted to human gene symbols, whatever the organism studied; row order is not kept.

Column: cancers-18-00435.nxml-Table_1-SI-NET_LoE
Genes (8): CEACAM20 PKHD1L1 PPP1R1C BRINP3 DLL1 NPNT EVPL FABP5

Column: cancers-18-00435.nxml-Table_1-SI-NET_GoE
Genes (8): DACH2 CNTNAP5 GLRA3 GRIA2 MYT1L CTNNA2 SYT14 TRPS1
